Gene lists read by software from the paper's tables and supplementary files (Rummagene). Names were converted to human gene symbols, whatever the organism studied; row order is not kept.

Genes (51): PPEF1 TCTN3 RBM8A SLAIN2 SMN1 FOXA3 P4HB LMTK1 COX14 CUL3 WWOX CFTR FOXP3 RNF41 PDCD6 FOXG1 L3MBTL3 TGOLN2 UBE2M COX4I1 ZNF526 RNF123 RIPK4 CTDSP2 FOXL2 UBA5 TSC22D4 PEF1 ELAVL1 EVPL TNIP2 CDK9 MGST3 P4HA1 UBL4A CPSF3 HDAC10 FOXS1 TCTN1 PSMD5 GLI1 WDR77 AURKAIP1 TOMM22 IRF7 L3MBTL1 COLQ FIP1L1 PARD6B IRS4 MYC
Column: Table_3.XLS-biogrid_netork_details-GENESYMBOL
Caption: The final PPI network generated by Cytoscape consisted of 59 nodes and 382 interactions (**Supplementary Table 3**)  Click here for additional data file

Paper: PMC7937963
